Source: Rummagene, which extracts columns of genes from supplementary tables. Genes are given as human symbols even where the study used another organism, and not in the table's order.

Genes (11): ASXL1, DNMT3A, EZH2, RUNX1, SF3B1, SH2B3, SRSF2, STAG2, TET2, TP53, U2AF1
Column: alm-46-1-104.nxml-Table_1-Feature

Genes (11): ABL1, ALK, BCL2, BRAF, CCND1, CREBBP, EGFR, ETV6, FGFR1, FGFR2, FUS
Column: alm-46-1-104-supple2.pdf-1-Unnamed_0

Paper: PMC12698242
